Paper: PMC4802602
Source: Rummagene, which extracts columns of genes from supplementary tables. Genes are given as human symbols even where the study used another organism, and not in the table's order.

Column: 12859_2016_963_MOESM7_ESM.xlsx-Gene_OMIM-gene; 12859_2016_963_MOESM7_ESM.xlsx-Structure_OMIM-gene
Genes (1086): EYA2, GSTM2, RAB11FIP2, MTA1, C8G, CD1E, WASL, RPLP1, KDM1A, DLAT, GH1, CHEK2, NTRK1, KITLG, HGFAC, RAF1, PRKACA, CFB, TBP, DBF4, TSNAX, PEX5, GFRA3, DNMT3A, SENP2, PLP1, RPS4X, CRHR1, ITGAL, RPL13A, PHF2, GUCY1A1, B2M, CHMP5, RNASEH2B, TIGIT, IL6, PMEL, KPNA1, MEF2B, NCKAP1, PTH1R, VPS51, RFXAP, IL1R1, AP1G2, GINS1, RPS16, RPS26, CD2BP2, MRPL33, GOLGA4, SLCO2A1, SNX5, NOTCH1, PAIP1, TFRC, NSMCE1, RALB, EFNA2, RAB11FIP3, MRPL22, CNOT2, IFNAR2, KCNIP1, SNRPD2, CHRM2, IL17RA, DYNLL1, CTSL, ACVRL1, DNMBP, MAP2K6, GDF5, TRAPPC6B, CASC3, CDCA8, SNAP23, RBBP7, TERF2, RPL29, SERPINC1, HBE1, C6, HDAC4, PRKD2, LY96, LRRC4, TP53, SPRY2, FAS, BPTF, CDKN2D, SIRPA, YWHAZ, WDR5, EXOSC6, NFATC2, P2RY12, H2BC1, INCENP, DCAF4, PRPF4, KMT2D, TACR1, EXOSC7, TNRC6C, SNRPD1, UPF3B, MCMBP, COL4A2, WASF1, TLR4, NGF, RELA, IL7, SEPTIN7, NOS2, ATG3, RALBP1, MYO5B, RNASEH2C, UBE2G2, ITGA2B, PTPN7, SRXN1, S100A8, SNRPF, H3C13, IL13, KLRD1, IL17F, GEMIN2, MTOR, PLXNB1, PLK1, TAF10, DAG1, FARSA, SNRPD3, UPF2, RPS6KA1, ELOB, IL22RA1, SH2D1A, INHBA, RPL9, RPS5, CD1D, LGR4, RPL10L, MAPK1, ITGAM, PSPC1, CDK4, EPO, SNRPA1, EEF2, TLR1, THBD, H2AC4, ULBP3, H1-5, RPL3, SPARC, IL2RB, E2F1, CSNK2B, MCFD2, FLT1, PTK2B, PDE4B, GCGR, MKNK1, NPR3, RPL32, CDKN1B, TSG101, PDK3, IL20RA, BCKDHB, EPHB4, RPS18, CDKN2A, PDCD10, STON2, CPSF6, EMC7, EXOSC3, OPTN, CUL1, HCRT, MYLK2, EGF, IL5, CCL3, SIAH1, FGF2, H3C10, LRRC4C, APP, XPO1, SNRPA, SEPTIN6, IRS1, AGT, GSN, IL22, RPL37A, APBA1, PRSS1, CACNA1C, U2AF2, RPS28, CYFIP1, RPRD1A, OTUB2, SYNE2, SERPINE2, CTRC, TIMM9, KCNQ4, SENP1, RPL13, AMFR, SEC23A, PXN, ATXN1, CNOT7, ICAM5, RPL31, ANGPT2, CBL, IRAK4, CD3G, PCNA, RAB7A, RB1, LTF, FARSB, VASP, RPL5, MAPKAPK2, PBX1, MYO10, PTPN1, FGF1, GABBR2, CP, SPIN1, CTNNBIP1, F2, HDAC1, KLHL3, NUDT21, ELANE, HLA-DMB, F11R, RPS14, LRPAP1, PPIA, TAB1, CD8A, EIF4E, FKBP4, CHMP6, SPC25, EIF4EBP2, RNASEH2A, RAMP2, H3-3B, MAPRE1, L3MBTL1, GLYR1, SIX1, GGA1, TGFBR2, MAP1LC3C, CSF2, MASP1, KLRG1, HTT, NEDD8, RAC3, ATF2, ICAM1, VCP, RPS27A, DCAF5, TPX2, VTA1, MAP1LC3B, CBLC, SFN, NEDD4, RPS9, IFNAR1, AP3D1, FNTB, BCL2L1, INS, IGFBP4, CACYBP, CENPA, ANG, RPL7, GINS3, IRF7, IL6ST, ARTN, EP300, HLA-DMA, ACTL7A, SERPIND1, EXOSC1, HLA-DOA, CD86, CD180, RIGI, NCR3, IL33R, PDGFB, HLA-C, CUL3, SNRPB2, ZFP36L2, DRD2, SUMO2, GTF2F1, IL2RG, EPS15, FCGR2A, HLA-DOB, UBA52, EPHA2, CTNNB1, IFNL1, TXNL4A, CD2, TERT, RPS23, TAPBP, ROCK1, CEACAM5, SLBP, PNLIP, PPP1CA, RNH1, ACTN4, OTUB1, UBE2M, NXF1, DDB1, KCND3, PRPF31, TUSC3, CALCOCO2, OTUD5, KMT2C, CKS1B, KLHL11, RASA1, KDR, CHMP4C, ACVR2B, LY86, PLG, CIC, HNRNPC, CACNA1S, ATG16L1, KMT2A, OGA, RPL6, LIMS1, ETFB, RXFP1, FOXP3, PLAUR, NFATC3, VHL, PRL, DCTN1, STIP1, HRH1, CD2AP, RAB11A, NCR3LG1, RPSA, KIF5B, PPP2R5C, RPL12, S100B, GOPC, ADORA2A, TGFB3, SGF29, ERBB2, IFNGR1, S100A9, SGO1, EFNB2, VCL, IL2, EXOSC4, SDCBP, RPL34, RPL30, NFKB1, HBZ, RAB1B, U2AF1, IL20RB, POLR2A, PGF, C3, C8A, MSN, ELMO1, IL17A, UBB, IGF1, GDNF, BMPR1A, EFNA1, RPL36A, EIF2AK2, SRC, TRAPPC3, NSD3, HFE, PHF8, PDZK1, CUL5, RPL11, IGFBP1, H2AZ1, HTRA1, KANSL2, F3, LAT2, SUPT4H1, CAND1, BPIFA1, CFD, NCBP1, RPL14, KIR2DS2, CPB2, COL4A1, AIM2, MBP, RPL7A, RANBP2, RPL8, PDIA3, RPS20, ALK, RPL24, USH1C, KLRK1, HBEGF, IDE, RAC1, LARP4B, TIAM1, STX6, GC, NTSR1, PDCD6IP, RPL38, PHETA1, MLST8, PPP2CA, KIR2DL1, ESR1, KLF1, CDC42, APBB1, TAC1, CNOT3, PAK1, REV3L, DLG1, LRP8, SNU13, POLH, CPA2, CAMK2D, H2BC12, CRH, SETD1A, SNRPE, BOC, CD3E, HLA-E, BTRC, GTF2A2, PPIH, MACROH2A1, ARRDC3, LPAR2, AP1S3, TDRD3, HHIP, SKA1, ISG15, TSN, BAIAP2L1, RPS12, ILK, FCER1A, SRP54, NABP2, TF, IL33, ASAP1, NCBP2, CDH1, S100A10, PITRM1, CNOT1, SNRNP70, PDHA1, PEX14, NDC80, VEGFB, IL20, HLA-G, PIK3R1, JUN, MDM4, HBB, PLSCR4, RSPO1, UBE2D1, ARFIP2, VWF, IGF2, PIK3CA, FSTL3, H2BC11, H3-5, PEX19, PKIA, CSF2RA, RPL27A, CRBN, CDKN3, IRF3, WT1, PEX3, GGA3, H4C14, UBE2D3, RBM17, NTNG1, ITGB3, RND3, CRTAM, FANCM, SRP14, CAPNS1, MAD2L2, CTLA4, LMAN1, VSIG4, LTBR, MYD88, RPL4, TCERG1, EIF4A3, CPA4, GDF2, FCGRT, SPINK1, HASPIN, CHP2, MASP2, RBL1, RPL21, F2R, VIPR1, CFH, APC, MYH7, MRPL2, ACSS1, RPS8, KRT14, TBC1D20, DCUN1D1, HLTF, FAU, AKAP10, RPS24, CBFB, OPRK1, ASB9, TRIM24, RPL35A, CABIN1, SPOP, CDC25C, RPS3, RPLP0, SPINT1, HOXB1, NOD1, LDLR, WIPF1, AP4M1, NSUN4, LXN, TNS2, TP53BP1, CHD1, TIMM10, EIF4G1, BRPF1, NBR1, HTR1B, FGB, VTN, NGFR, NR5A2, RPS10, SUN2, RCOR1, IL4R, FKBP5, ERI1, CYP2C18, MRPL11, DOCK2, PHF12, IL1A, ATG12, TEK, PLAU, TLR2, CD1C, GINS2, FSHB, FKBP1A, SKA3, SLPI, TOP3A, SUMO1, PRKAR1B, KDM1B, OGT, ELOC, MAGOH, FOS, PTEN, TJP1, PHF19, IL4, MRPL24, ATG5, MTERF4, IL15RA, FGF12, EXOSC8, CD1B, CTDP1, INSM1, C5, MAPK8IP1, AMPH, KIR3DL1, RBM39, CDC6, EXOSC2, RPS3A, USP21, HLA-B, DHH, PVR, MAPRE3, SNRPB, INSR, B4GALT1, IFNG, RPS7, TAF13, UBE2D2, NCOA1, ANKRA2, STK25, TLN1, PCSK9, H3-4, PLSCR1, RBCK1, POLK, KHDRBS1, DMD, RPL39, GCC2, FLNA, NOS3, CSF1, PDGFRB, RPL35, PKN1, SRP9, ENAH, CTNNA1, EFNA5, RPLP2, CCND1, CR2, H2BC21, TXN, RNF31, SYNE1, HJURP, ALB, TAF11, DPP4, GSTA1, ATXN2, C8B, NECTIN1, RPS13, TNNT2, EGFR, NTS, NHERF2, SKA2, FYN, RPS11, IL10RA, IGLL1, RPS15, BMP2, SCN2A, CALR, DCAF1, KRT10, RPS15A, KIT, PQBP1, SLC9A1, SNAI1, TGFBR1, SETD7, AP1S1, SSU72, RPA1, UBE2L3, LGR5, FGA, FAAP24, OPRD1, AP1B1, PRMT5, IL1B, F7, NXT1, MAPK14, RIN3, TNPO1, TRIO, INPPL1, CEBPE, CCDC8, N4BP2, IL6R, SUPT5H, CEP55, VPS36, RPL27, PRPF8, SNCA, SETD1B, ACVR1, GRK2, CXCR2, RPS6, CSNK2A1, TES, ST14, SEMA4D, RPS19, HMGB1, DR1, TFDP1, MRPL16, IL13RA1, CADM1, SLX4, SNRPG, GP1BA, FGF13, MSH6, CDC7, BCKDHA, CCNC, PAK6, PALS1, CHD4, IL7R, SF3B1, SRP19, FRS3, MSH2, NPPB, TP53BP2, HLA-A, RPS2, GRM1, TGFA, MPHOSPH8, APCS, RBX1, PTHLH, PDE5A, CALCRL, SNRNP200, YOD1, MAD2L1BP, LARP4, PSMC4, GUCY1B1, RPS29, DAXX, F11, WDR77, CPSF7, IL1R2, FGG, KPNA2, EHMT2, SREBF2, CD47, HBD, RPL10A, VPS25, RPL18, ZAP70, RBM8A, UBA3, SF1, GSTP1, RMI2, MRPL17, GTF2A1, RPL19, PABPC1, RPL18A, IL34, NR3C2, ARF1, SNRPC, IL5RA, RPL15, TCF7L2, RPS27, ASF1A, RAB25, CTSB, WDFY3, RPL28, DLC1, PARD6A, PRDX1, MLANA, TXNIP, GRB14, SCN5A, MAPK7, RBP4, CSF1R, FGFR3, CACNA1D, NTNG2, LALBA, HIF1A, MPO, RPL17, STAM, H2AX, OTULIN, FST, H2AZ2, PRLR, EXOSC5, GHR, SIRT3, POF1B, GABBR1, DCC, SYMPK, SNF8, SKP1, PIGR, AURKA, SMN2, IL2RA, NAE1, TOM1, GAD2, CDK8, RPL23, CUBN, LCK, ANP32E, GIPR, UBC, CD46, HSPA8, PDE6C, CPA1, SPTB, TAF1, TOB1, ARL1, ARHGEF4, AHNAK, IKBKG, DRAP1, ACADM, PI3, RPL37, BCL9, CGA, SLAMF1, IRAK2, CPSF4, IL15, S1PR1, COL3A1, SORT1, TRIM33, TNNC1, NUP50, SMYD2, RPL22, STAP1, PPP3R1, MDM2, PPP3CA, SEMA7A, INIP, SDC1, PRKCI, CAPN2, VPREB1, RACK1, MAPT, HLA-DRB5, GINS4, SCNN1A, DAPK1, CSNK2A2, RPS21, RHOA, RAB6A, RPL41, H1-4, MAGEA4, MAD2L1, MTSS1, KANSL1, CSF2RB, UBE2I, LTB, BROX, CHUK, CBLB, CD59, ACTB, YWHAG, PFN1, CD1A, CBX3, NSMCE3, KLRC1, IGF2R, TTR, MRPL27, MAGEA3, FNTA, RBPJ, MAPK10, ANPEP, RNPS1, ACE, SAMHD1, OCRL, RPL36, ATF4, F5, PLXNC1, DRC9, KCNK9, CDK2, EPHA4, MAML1, CCNE1, HBA2, RPL23A, RPS25, AFP, ATG13, BST2, FSHR, USH1G, KRT5, TNFAIP3, TRAPPC6A, IHH, HGS, GSTM3, NHERF1, TGFB1, CSTA, MORF4L1, RMI1, CFTR, CDK6, MR1, DRD3, SOS1, LILRB1, IGF1R, MRPL4, CALM3, SELL, BRK1, FLNC, SPTA1, MAP2K2, REV1, RPL26, IKBKB, CD247, ATXN3L, RILP, SH3BP5, S100A13, ANXA2, HLA-DRB1, SOCS6, MTAP, BIRC5, MYO5A, HRAS, RANGAP1, USP7, GABARAP, SDC4, RABEP1, IL1RN, IL1RAP, ETFA, IL10, CCNA2, GIP, BIRC7, RPS17, SERBP1, PDHB, RFXANK, ITSN1, NONO, HLA-DRA, IFNW1, USP2, GJC1, MYLIP, EPOR, LTA, GRB7, RFX5, MAGEA1, SEC24A, FKBP1B, RAP1A, AXIN1, EFNB3, TNNI3, KAT6A
